Paper: PMC6662594
Gene lists read by software from the paper's tables and supplementary files (Rummagene). Names were converted to human gene symbols, whatever the organism studied; row order is not kept.

Column: v1.xml-Table_2-ID_Gene_symbol
Genes (30): ABAT, BTAF1, CA2, COL6A1, CTCF, DUSP6, EHMT2, ENTPD6, FCN3, FOXO1, GATD3, GM2A, GOSR1, GTF2I, HSPA2, LGALS4, NAGPA, OSBPL8, PDE4DIP, PRDX6, RB1, RGL1, SF3A3, SMAD1, SPTLC1, STAT6, THBS4, TIMP3, WIPF2, ZFP36L2
